Gene lists read by software from the paper's tables and supplementary files (Rummagene). Names were converted to human gene symbols, whatever the organism studied; row order is not kept.

Genes (5): AGA AGT ATM GAA GGT1
Column: 1475-2875-12-118.pdf-13-Reference_sequence_3D7_variant

Paper: PMC3655824
